Paper: PMC8595596
Gene lists read by software from the paper's tables and supplementary files (Rummagene). Names were converted to human gene symbols, whatever the organism studied; row order is not kept.

Column: fonc-11-763035.nxml--Immune_cell
Caption: The relationship between BIRC5 expression level and immune markers was analyzed. As shown in **Table 1**  Correlation analysis between BIRC5 and gene biomarkers of immune cells in LUAD (TIMER)CorCD8+T cellCD8BT cell (general)CD3EB cellCD19CD79AMonocyteCD115 (CSF1R)TAMCD68IL10M1 MacrophageIRF5COX2 (PTGS2)M2 MacrophageVSIG4MS4A4ANeutrophilsCD11b (ITGAM)CCR7Natural killer cellKIR2DL3KIR2DL4KIR3DL1KIR3DL2KIR3DL3KIR2DS4Dendritic cellHLA-DQB1HLA-DRAHLA-DPA1BDCA-1 (CD1C)BDCA-4 (NPR1)CD11C (ITGAX)Th1STAT4STAT1IFN-g (IFNG)TNF-α (TNF)Th2STAT6STAT5AIL13TfhTh17IL17ATregCCR8STAT5BTGFb (TGFB1)T cell exhaustionCTLA4LAG3TIM-3 (HAVCR2)GZMB
Genes (31): STAT6 MS4A4A HLA-DQB1 CD79A IL17A STAT1 VSIG4 IL10 STAT5B IRF5 CCR8 LAG3 HLA-DPA1 STAT5A KIR2DL4 CD68 KIR3DL1 STIM1 KIR3DL2 KIR3DL3 GZMB STAT4 CTLA4 KIR2DL3 HLA-DRA CCR7 CD19 CD8B CD3E IL13 KIR2DS4
